Gene lists read by software from the paper's tables and supplementary files (Rummagene). Names were converted to human gene symbols, whatever the organism studied; row order is not kept.

Genes (6): B2M, HAVCR1, PENK, CCL2, LCN2, DKK3
Column: diagnostics-15-01225.nxml-Table_2-Biomarker

Paper: PMC12110191
